Paper: PMC10107194
Gene lists read by software from the paper's tables and supplementary files (Rummagene). Names were converted to human gene symbols, whatever the organism studied; row order is not kept.

Column: JSSC-46-0-s001.doc-5-Target
Caption: Praeparata, Ginseng Radix et Rhizoma, Angelicae Sinensis Radix, Chuanxiong Rhizoma and Astragali Radix (Table **S1**)  Supporting Information  Click here for additional data file
Genes (65): IL2, PLA2G4A, FGF2, CASP3, NR3C1, MMP9, ESR1, GAPDH, NOS2, AURKA, PPARA, PLAU, MAPK14, MMP1, MAPK1, RARB, HGF, CCND1, SYK, CTNNB1, RELA, SRC, ITGA2B, HSPA8, TEK, HSP90AA1, TNF, F2, MAPK3, TERT, MMP2, CHEK1, ITGB1, GRB2, STAT1, CREBBP, EGFR, IKBKB, KDR, NOS3, PARP1, VEGFA, NLRP3, CDC42, MAPK8, STAT3, TLR4, SNCA, LCK, CASP8, VCAM1, PTPN11, IL6, HRAS, CDK9, MDM2, AKT1, RARA, JUN, PRKCE, JAK3, MAP2K1, CDK1, BTK, PRKDC
